Paper: PMC5041931
Source: Rummagene, which extracts columns of genes from supplementary tables. Genes are given as human symbols even where the study used another organism, and not in the table's order.

Column: oncotarget-07-25620-s004.xlsx-promoter_methylation-Supplementary_Data_S3_-_Gene_list_as_methylation_targets_at_promoter_regions
Caption: having significant negative correlation with the expression of their corresponding genes (Figure 2B and **Supplementary Data S3**)
Genes (268): ABCC6, ACY3, ADAM23, ADAMTS16, ADAMTS19, ADRA2A, AKR7L, AMN, ANKDD1B, ANKLE1, ANKRD30BL, ANO5, APBB2, AQP11, ARL4D, ARRB2, ARRDC4, ATP8A2, BAIAP2L2, BDNF, BEX3, BICC1, BMERB1, BMP7, BOC, CACNA1F, CAPN5, CBLC, CCDC116, CCNP, CD164L2, CDH2, CDHR5, CDX1, CELF2, CFTR, CHIC1, CHST6, CHSY3, CLIP4, CNTNAP3, COCH, CPT1C, CRIP1, CSAG1, CTAG2, CYP2S1, CYP2W1, DAB2IP, DACT2, DCHS1, DDX25, DECR2, DLX4, DLX6, DMGDH, DMRT1, DMRTA2, DNAH11, DNAJA4, DOCK10, DPYSL3, DRD1, DSC2, EDN2, EGFL7, ELAPOR2, ELF3, ELMO3, ENTPD2, EPDR1, ERG, FADS2, FAM20C, FAM221A, FAM78A, FGF2, FGFR1, FIBCD1, FLT1, FOXA2, FOXN4, GABRA2, GABRB3, GABRE, GABRR1, GAS7, GATA4, GFPT2, GLI3, GNAL, GNE, GOLGA8A, GOLGA8B, GPR158, GPR17, GPR176, GPRC5C, GRIN2A, GTSF1, H2AC25, HDGFL3, HECW1, HERC5, HHIP, HIF3A, HNF1A, HNF4A, HOXA1, HOXB4, HOXC11, HOXD1, HOXD13, HPCA, HS3ST3B1, HSPA6, IFITM5, IHH, INHBB, IRS1, IRX2, ISL1, KALRN, KCNAB2, KCNH6, KCNJ3, KCNMA1, KCNN2, KCNQ5, KIAA1549L, KIF12, KLF7, KLK11, KLK8, KRT20, LAPTM5, LEF1, LHFPL4, LHFPL6, LHX1, LHX4, LRIF1, LRIG3, LRP12, LRRN1, M1AP, MAGEA1, MAGEA3, MAGEA6, MAGEB6, MAGEC1, MAGEC2, MAMLD1, MAP1B, MAP1LC3A, MAP7D2, MCF2L, MDFIC, MGST1, MIPOL1, MLXIPL, MNX1, MSLN, MT1A, MUC4, MUC6, MYH14, MYL9, NBEA, NECAB1, NEU1, NKAIN2, NLRP9, NOXA1, NPTX2, NR0B2, NRARP, NTRK2, NUP210, OGFRL1, OSMR, OSR1, PARD6A, PARP6, PARVB, PAX5, PBX4, PCSK9, PEX5L, PLCH2, PLEKHG6, PNPLA1, POPDC3, POTEF, POU3F3, PPP1R15A, PRDM5, PRICKLE1, PRKACB, PRKAR1A, PYGL, RAMP1, RARRES1, RASGRF1, RASGRF2, RASSF8, RGS22, RGS6, RGS9BP, RIPK4, RIPOR2, RNF217, RPS6KA6, RTP4, RUNDC3B, SAGE1, SCARF2, SCN5A, SERP2, SERPINB5, SH3GL2, SH3RF3, SHROOM2, SLC16A6, SLC22A3, SLC24A4, SLC25A21, SLC39A4, SLC6A19, SPAG4, SPDYC, SPIRE2, SQSTM1, ST8SIA5, STK31, SULF2, SUSD2, SYT13, TBCEL, TBX2, TCF4, TENT5A, TH, TLCD2, TMEM176A, TMEM176B, TMEM178B, TMEM229A, TMEM45B, TMEM47, TMPRSS2, TOX2, TRIM9, TSPAN11, TUBB6, ULK2, USH1C, VGLL3, VPS37D, VSIG2, WDR72, WNT5A, YBX2, YOD1, ZNF518B, ZNF556, ZNF655, ZNF71

Column: oncotarget-07-25620-s006.xlsx-hyperM_GCspecificEnhancer_anno-Unnamed_15
Caption: S7. Among 216,695 gastric-specific enhancers, 7,826 (3.61%) were hyper-methylated, and 28,141 (12.99%) were hypo-methylated (**Supplementary Data S5**)
Genes (1574): AACS, AAK1, AARD, ABCA4, ABCC1, ABHD17A, ABHD17C, ABHD3, ACAN, ACBD3, ACO2, ACOT12, ACSL3, ACTA1, ACTB, ACTL10, ACTN1, ACTN2, ACTN4, ACVR1B, ADAM12, ADAM22, ADAM8, ADAMTS15, ADAMTS16, ADAP1, ADARB2, ADCY4, ADCY7, ADCY8, ADCY9, ADCYAP1, ADD2, ADGRB1, ADGRB2, ADI1, ADK, ADORA2B, ADRB3, ADRM1, ADSS1, AEBP2, AFAP1L1, AFG3L2, AGA, AGBL4, AGPAT3, AGRN, AIFM3, AK7, AKAP12, AKAP13, ALDH16A1, ALKAL1, ALOX12B, ALPG, ALPP, ALX3, ALX4, AMN, AMZ1, ANAPC7, ANGPTL2, ANGPTL3, ANGPTL8, ANKLE2, ANKRD13A, ANKRD13D, ANKRD34B, ANKRD45, ANKRD53, ANKRD61, ANKRD63, ANKRD9, ANKS1B, ANO1, ANO6, ANO8, ANPEP, ANXA11, ANXA13, AP2A2, AP3B1, AP3D1, AP4B1, AP5Z1, APBB2, APC2, ARF6, ARHGAP21, ARHGAP4, ARHGAP42, ARHGEF1, ARHGEF10, ARHGEF16, ARID2, ARID3B, ARID4B, ARID5A, ARID5B, ARPP21, ARRDC2, ARSI, ARX, ASB18, ASCC1, ASCL1, ASIC2, ASPRV1, ATAD2, ATG13, ATG9B, ATL2, ATP13A1, ATP1B2, ATP2A1, ATP5F1A, ATP5IF1, ATP5MC2, ATP5PF, ATP8B1, ATXN1, AVL9, AVP, AXIN2, B3GNT3, B3GNT4, B3GNT8, B4GALNT1, B4GALNT3, BAALC, BAG5, BAIAP2L1, BARHL2, BARX2, BASP1, BCAN, BCL11B, BCL2L1, BCL2L11, BCOR, BDH1, BDNF, BEGAIN, BEND3, BEST4, BEX3, BHLHA9, BHLHE23, BKGD, BMAL1, BMP6, BMP8A, BMP8B, BNC1, BRAT1, BRD3, BRD4, BRD9, BRMS1, BRSK2, BSCL2, BSND, BTBD16, BTBD17, C12orf42, C12orf43, C12orf57, C14orf119, C14orf180, C16orf78, C19orf25, C1QL1, C1QL2, C1QTNF12, C1QTNF4, C1QTNF5, C1orf210, C1orf35, C2orf81, C6orf132, CABLES2, CABP7, CACNA1C, CACNA1H, CACNA1I, CACNG6, CALCA, CALCB, CALCR, CALN1, CALY, CAMK2B, CAMK2N2, CAMKK2, CAPN1, CAPN12, CAPN2, CARD11, CARM1, CASP8, CASR, CASZ1, CATSPERZ, CBFA2T2, CBLN2, CBX7, CBX8, CC2D1A, CCDC12, CCDC174, CCDC177, CCDC88C, CCDC97, CCM2L, CCT4, CD101, CD1D, CD34, CD8A, CD9, CDC42BPG, CDC42EP1, CDC42EP2, CDC42EP4, CDH22, CDH4, CDHR1, CDIPT, CDK5R1, CDK5R2, CDK7, CDR2L, CDX2, CEACAM16, CEACAM5, CEBPZOS, CELF1, CELF4, CELSR1, CELSR3, CEMIP2, CENPV, CEP170B, CEP44, CFAP184, CFAP251, CFD, CFDP1, CHAC2, CHAMP1, CHD5, CHEK2, CHID1, CHL1, CHLSN, CHMP6, CHRDL2, CHRNA3, CHRNA7, CHST8, CHSY1, CIDEB, CILP2, CIMIP1, CIZ1, CLASP1, CLDN15, CLDN5, CLEC11A, CLEC16A, CLEC2L, CLIP1, CLIP3, CLIP4, CLPB, CLPTM1L, CLPX, CLSTN2, CLTC, CMTM3, CNIH2, CNMD, CNNM4, CNOT11, CNPY3, CNR1, CNR2, CNTFR, COA1, COCH, COL23A1, COL2A1, COMP, COQ8A, CORO6, COX19, COX4I2, CPLX2, CPNE5, CPNE7, CPT1A, CPT1B, CPT1C, CPXM1, CPXM2, CR1, CR1L, CRB2, CRB3, CREBBP, CRHR2, CRTAC1, CRTC1, CRYGD, CSMD2, CSNK1E, CSRP1, CTBP2, CTSZ, CTTN, CUX2, CXXC5, CYBC1, CYP1B1, CYP24A1, CYP26A1, CYP26B1, CYP26C1, CYP2S1, CYP4F11, CYTH2, CYTH3, DAB1, DAB2IP, DACH1, DAD1, DAPK2, DAW1, DAZAP1, DBP, DBX1, DBX2, DCBLD1, DCTD, DCTN3, DDIT3, DDIT4, DEGS1, DEGS2, DENND5A, DEPTOR, DERL1, DERL3, DGKD, DGKI, DGKZ, DHH, DHRS3, DHRS4L2, DHX40, DIPK1B, DISP3, DIXDC1, DLGAP1, DLGAP3, DLGAP4, DLL4, DLX2, DLX3, DLX6, DMRT2, DMRT3, DMRTA2, DNAH8, DNAJB12, DNAJC5, DNASE1L2, DNMT3A, DOC2B, DOLPP1, DPYSL4, DPYSL5, DQX1, DRD4, DRGX, DSCAM, DSCAML1, DSTN, DTNB, DTX1, DUSP9, DYDC2, DYNC2I2, DYNLT5, E2F6, EBF1, EBF3, EBF4, ECE1, ECEL1, ECHDC3, EDAR, EEF1AKMT1, EEF1AKMT3, EEPD1, EFCC1, EFNA2, EFR3A, EFTUD2, EGFR, EGR1, EGR2, EGR4, EHD1, EHD2, EHD3, EID3, EIF1, EIF2B2, EIF4G3, EIF5, EIPR1, ELAC1, ELAVL3, ELF3, ELF4, ELFN1, ELL, EMILIN3, EMX1, EMX2, ENAH, ENPP7, ENTREP3, EOMES, EP300, EPB41, EPB41L1, EPB41L3, EPHB3, EPHX3, EPO, EPS15L1, ERBB2, ERBB3, ERFE, ERGIC1, ERICH3, ERLIN1, ERLN, ESX1, EVA1B, EVPL, EVX2, EXOC7, EXT1, EYA4, F2RL3, FABP3, FAM107B, FAM120B, FAM163A, FAM217B, FAM222B, FAM229A, FAM43B, FANCC, FAT1, FBLIM1, FBLN1, FBLN2, FBRS, FBRSL1, FBXO17, FBXO45, FBXW10, FBXW10B, FCGR2A, FCGRT, FES, FGF14, FGF19, FGF2, FGF8, FGFRL1, FGG, FHOD3, FIGLA, FKBP10, FKBP5, FLI1, FLNC, FLRT1, FLRT2, FLT1, FMN1, FMN2, FNDC1, FNDC3B, FOS, FOXB1, FOXB2, FOXC1, FOXD2, FOXD3, FOXD4, FOXD4L1, FOXE1, FOXE3, FOXF2, FOXI3, FOXK1, FOXK2, FOXL2, FOXO1, FOXP4, FOXRED1, FRRS1, FRS2, FSTL4, FUZ, FZD10, FZD2, FZR1, GABBR2, GABRA5, GABRB2, GABRD, GAD1, GAD2, GAL3ST3, GALNTL6, GALR1, GALR2, GATC, GBF1, GBX1, GBX2, GDE1, GDF1, GDF10, GDF6, GDF7, GDI1, GDNF, GEMIN6, GET1, GET4, GFRA3, GFRA4, GGT6, GHDC, GINS4, GJA3, GJC1, GLDC, GLIS1, GLT1D1, GLYATL1, GMCL1, GNA12, GNAI2, GNAL, GNB2, GNG4, GP1BB, GP5, GP9, GPC3, GPER1, GPR135, GPR143, GPR146, GPR150, GPR35, GPR37L1, GPR50, GPR62, GPR75, GPR83, GPR85, GPRC5C, GRAMD2B, GRB7, GREM1, GRID1, GRID2IP, GRIK4, GRIN2A, GRIN2C, GRIN2D, GRM4, GRM8, GRN, GRTP1, GRWD1, GSC2, GSG1L, GSTM2, GSX1, GSX2, GTF2I, GUCD1, GUSB, H2AC25, H2BC26, H3-3A, H6PD, HAAO, HACD4, HAP1, HAPLN2, HAPSTR1, HCN4, HECW1, HELT, HELZ, HES1, HEXIM2, HIC1, HIF1AN, HIPK3, HLCS, HMOX2, HMX3, HNRNPF, HNRNPLL, HOXA1, HOXA13, HOXD11, HOXD8, HPCAL1, HRC, HRH3, HRK, HS3ST2, HS3ST3A1, HS6ST1, HS6ST2, HSD17B1, HSH2D, HSPB1, HSPB9, HSPBAP1, HSPG2, HSPH1, HTR1F, HTR4, HYAL3, HYLS1, ICAM4, IDH2, IER2, IFNL2, IFNL4, IGF2BP1, IGFBP3, IGSF6, IKZF1, IKZF4, IL13, IL17RC, IL23A, IMPA2, INA, INHBB, INSM2, INSR, INSYN2A, INTS15, IQGAP2, IRAK3, IRF2BP1, IRF4, IRGC, IRX4, ISL2, ISM2, ISYNA1, ITCH, ITGA2B, ITGA8, ITGB1BP1, ITPKC, ITPR3, ITSN2, IZUMO1, JADE1, JAM2, JSRP1, JUP, KAT6A, KCNA1, KCNA3, KCNA6, KCNA7, KCNC1, KCNF1, KCNG1, KCNG2, KCNH1, KCNH4, KCNJ6, KCNJ9, KCNK12, KCNK13, KCNK3, KCNK4, KCNK7, KCNK9, KCNQ1, KCNQ3, KCNS2, KCNT2, KDELR2, KDM2A, KDM7A, KGD4, KHDC1, KIAA0586, KIF19, KIF1A, KIF5C, KIZ, KLF1, KLF11, KLF13, KLF5, KLF6, KLHDC7B, KLHDC8A, KLHL21, KLHL38, KRT7, KRTAP5-11, LACTBL1, LAMA5, LAMC3, LARP4, LARP4B, LAT2, LBX1, LCOR, LDLRAD4, LEP, LGALS3, LGALS4, LHFPL2, LHX1, LHX2, LHX5, LHX6, LHX8, LHX9, LIG3, LIMD1, LIMD2, LIME1, LIMS1, LIMS2, LINGO1, LIPH, LMF1, LMO1, LMO2, LMX1B, LPAR3, LPCAT4, LPIN3, LPO, LRAT, LRCH3, LRCH4, LRIG1, LRP5, LRPAP1, LRRC10B, LRRC32, LRRC4, LRRD1, LRRFIP1, LRRK1, LTB4R2, MAD1L1, MAFA, MAFK, MAL2, MAMLD1, MAN2B1, MAP1LC3A, MAP3K13, MAPKAP1, MAPKBP1, MARK2, MARK3, MARVELD2, MAST4, MAT2B, MATK, MBP, MCFD2, MCM5, MDFI, MDGA2, MECOM, MED12L, MED13, MED17, MEGF11, MEI1, MEIOC, MEIS3, MESP1, MESP2, MEX3D, MFSD12, MGAT3, MGAT4A, MGAT4D, MGAT5B, MICAL1, MICAL2, MICALL2, MIEN1, MIGA1, MINAR1, MKX, MLLT1, MLNR, MLXIP, MMP17, MOCOS, MOS, MRAP, MRM1, MRPL27, MRPL33, MRPS10, MTA3, MTCL2, MTHFD1L, MTMR12, MTMR9, MUC6, MVB12A, MX1, MYADM, MYEF2, MYH9, MYO10, MYO16, MYO1E, MYO5A, MYPOP, NAA20, NACA, NAIF1, NAXD, NCAM2, NCDN, NCEH1, NCOA5, NCOR2, NDRG4, NDUFAF8, NDUFB9, NEDD4L, NEK6, NELFCD, NELL2, NENF, NEU4, NEURL1B, NEURL2, NEUROD2, NEUROG1, NEUROG3, NF2, NFATC1, NFE2L1, NFIC, NFIX, NGB, NGFR, NHSL3, NIPSNAP1, NIT2, NKAIN2, NKAP, NKPD1, NKX1-1, NKX1-2, NKX2-2, NKX2-4, NKX2-5, NKX2-8, NLRC5, NLRP6, NMUR1, NOC2L, NODAL, NOL4L, NOSIP, NOTO, NPAS1, NPBWR2, NPFFR1, NPPC, NPR3, NPTX1, NPTX2, NPY, NPY4R, NR1H3, NR2E1, NR2F2, NR2F6, NR5A1, NR5A2, NRG1, NRG3, NRIP3, NRROS, NRTN, NRXN2, NRXN3, NSD1, NSD2, NTMT1, NTN4, NTRK2, NTRK3, NTSR2, NUBP2, NUCKS1, NUFIP1, NUPR2, NWD2, NXNL2, NXPH1, OAF, OCA2, ODAD2, OGDH, OGFOD2, OLFM1, OLIG1, OLIG2, OLIG3, ONECUT2, OPRK1, OR1F1, OR2V1, ORAI1, OSBP2, OSBPL2, OSBPL7, OSR2, OTUB1, OTUD4, OTX1, P2RX4, P3H4, P4HB, PALLD, PALM2AKAP2, PANX2, PAPLN, PAPSS1, PAQR4, PAQR6, PARD3, PARD6A, PARP2, PAX2, PAX5, PAX6, PAX9, PBX1, PCBP2, PCDH8, PCDHGC4, PDAP1, PDE4A, PDE4B, PDE8A, PDE8B, PDGFA, PDGFB, PDGFD, PDIA6, PDLIM1, PDXDC1, PDXK, PEX5L, PFDN5, PGAP2, PGAP3, PGBD5, PGBDF, PGS1, PHACTR4, PHF12, PHF19, PHF21B, PHF3, PHKG1, PHOSPHO1, PHPT1, PHYHIPL, PI16, PIF1, PIGT, PIGU, PIK3IP1, PIP5K1C, PITPNM2, PITX2, PKDCC, PKLR, PKP2, PLCB3, PLD5, PLEKHA6, PLEKHG4B, PLEKHO2, PLOD1, PLPPR5, PLXDC1, PLXNA1, PLXNB2, PMEPA1, PNMA3, PNMA8A, PNMT, PNPLA2, PNPLA7, PNRC1, PODN, PODNL1, POFUT1, POGZ, POLA2, POLRMT, POMC, POMT1, POP5, POU3F1, POU3F2, POU4F1, POU4F2, POU4F3, POU5F1B, PPFIBP1, PPIAL4D, PPIB, PPIL2, PPL, PPM1G, PPM1N, PPP1CB, PPP1CC, PPP1R14D, PPP1R26, PPP2R1B, PPP2R3B, PPP2R5A, PPP2R5C, PPP6R1, PPP6R2, PPP6R3, PRAM1, PRDM12, PRDM13, PRDM14, PREB, PRELID3A, PRICKLE1, PRKAB1, PRKAR1A, PRKAR1B, PRKCB, PRKCE, PRKCZ, PRMT2, PRMT2IP, PROK2, PROKR1, PRPF40B, PRPH, PRR14, PRR18, PRRT3, PRSS2, PRSS48, PSD, PSMB7, PSMD3, PSMG3, PSPH, PTF1A, PTGER1, PTGIS, PTH1R, PTH2R, PTHLH, PTMA, PTP4A2, PTPN5, PTPRCAP, PTPRF, PTPRJ, PUM1, PUS1, PUS10, PXDC1, PXDN, PYDC1, PYGB, RAB11FIP1, RAB11FIP3, RAB11FIP4, RAB22A, RAB27A, RAB2A, RAB34, RAB35, RAB3D, RAB3IP, RAB6A, RAB8A, RAB8B, RAB9A, RABAC1, RAC1, RAC3, RADIL, RAI1, RALA, RALGAPA2, RALGDS, RAMAC, RANBP3, RAP2B, RAPGEF2, RARA, RARRES1, RASAL3, RASGRF1, RASGRP1, RASIP1, RBM14, RBM27, RBM28, RBM38, RBM39, RC3H2, RCN3, RELL1, RERE, RERG, RET, RETREG1, RFFL, RFX4, RGS20, RHOU, RILP, RIMS2, RIMS4, RIN2, RIPPLY3, RNF111, RNF138, RNF207, RNF220, RNF4, RNF41, RNF44, RNH1, RORA, RPA3, RPL22, RPRML, RPS15, RRBP1, RRM2, RSL1D1, RTN4RL2, RUBCNL, RUNDC3A, RUNDC3B, RXRA, RYR3, S1PR5, SACK1G, SALL1, SALL3, SAP30BP, SARDH, SARM1, SCAF8, SCAMP5, SCARB1, SCARF2, SCGB1A1, SCGB3A1, SCT, SDC4, SEC24C, SEL1L3, SELENOO, SELENOV, SEMA6C, SEPHS1, SERP2, SERPINB5, SETD2, SF1, SFI1, SFRP2, SGIP1, SGSM1, SGSM3, SH2B3, SH3BP1, SH3BP4, SHBG, SHC3, SHC4, SHH, SHISA2, SHISA8, SHISA9, SHKBP1, SHMT2, SIAH1, SIDT2, SIGIRR, SIGLEC15, SIK1, SIM2, SIN3A, SIPA1L1, SIPA1L3, SIX1, SIX2, SIX3, SIX6, SKI, SKOR1, SKOR2, SLC11A2, SLC12A5, SLC12A7, SLC13A5, SLC15A3, SLC16A12, SLC16A5, SLC18A2, SLC18A3, SLC19A1, SLC19A2, SLC22A16, SLC22A23, SLC22A7, SLC25A25, SLC25A39, SLC27A3, SLC29A1, SLC2A4RG, SLC30A10, SLC30A2, SLC30A3, SLC32A1, SLC35D3, SLC35F4, SLC37A1, SLC39A13, SLC41A2, SLC44A2, SLC44A5, SLC45A1, SLC46A3, SLC49A3, SLC4A11, SLC50A1, SLC52A3, SLC6A11, SLC6A17, SLC6A3, SLC6A4, SLC75A1, SLCO4C1, SLIT1, SLITRK5, SLU7, SMAD3, SMAD6, SMAD7, SMTN, SNRPA, SNRPG, SNX22, SNX27, SNX32, SNX8, SNX9, SORCS3, SORL1, SOX1, SOX11, SOX17, SOX7, SP8, SP9, SPAG6, SPAG9, SPATA13, SPATA2, SPATA32, SPDYA, SPEG, SPEN, SPIB, SPINDOC, SPINT1, SPNS2, SPOCK1, SPRED2, SPRED3, SPSB4, SPTBN4, SPTLC2, SQSTM1, SRC, SRD5A2, SREBF1, SRRM3, SRSF3, SRXN1, SSBP3, SSC5D, SSH1, ST14, ST6GAL2, ST8SIA2, ST8SIA6, STAC2, STARD3, STAT6, STAU1, STEAP1B, STK10, STPG4, STX12, STXBP2, STYX, SUGP2, SUN1, SUN2, SUSD2, SUSD5, SUSD6, SV2C, SYN3, SYNC, SYNE2, SYNGR3, SYT6, SZRD1, TACC2, TACR1, TAF2, TAF4, TAF5, TAL1, TATDN1, TAX1BP1, TBC1D10A, TBC1D2B, TBCB, TBCC, TBCEL, TBL1XR1, TBR1, TBX2, TBX20, TBX4, TBXT, TC2N, TCEA2, TCERG1L, TCF15, TCF7L2, TCP11, TCTN1, TECR, TELO2, TEX35, TFAP2B, TFAP2C, TFCP2, TGM2, THBS4, THRSP, TIAM1, TIGD3, TIMP1, TJP2, TLE5, TLL1, TLX1, TLX2, TLX3, TM9SF3, TMBIM6, TMEFF2, TMEM106B, TMEM106C, TMEM11, TMEM121, TMEM121B, TMEM130, TMEM132E, TMEM168, TMEM174, TMEM178B, TMEM179, TMEM184A, TMEM184B, TMEM200C, TMEM242, TMEM43, TMEM54, TMPRSS2, TMPRSS4, TMSB15A, TMX1, TNFRSF1A, TNFRSF21, TNFRSF25, TNFRSF4, TNFRSF8, TNIP1, TNPO1, TNRC18, TNS3, TOLLIP, TOPBP1, TP53I13, TP53INP1, TPM4, TRAF3IP2, TRAPPC12, TRAPPC9, TRERF1, TRH, TRIB1, TRIB3, TRIM14, TRIM17, TRIM26, TRIM33, TRIM67, TRIM9, TRIP13, TRIT1, TRPM2, TRPV3, TSPAN3, TSPAN9, TSSK3, TTC1, TTYH3, TUBA1B, TUNAR, TXLNA, TXNDC11, TXNRD1, TYRO3, UACA, UBD, UBE2H, UBE2I, UBE2L3, UBE2N, UBE2O, UBE2QL1, UBE4B, UCKL1, UCN, ULK1, UNC80, UNCX, USP42, UTS2R, UVRAG, VAMP3, VASP, VGLL2, VGLL4, VIPR1, VMO1, VSIG10L, VSTM2B, VSX1, VSX2, VWC2, VWF, WASF2, WDR45B, WFIKKN1, WIF1, WNT1, WNT10A, WNT2, WNT7A, WRAP73, WSB2, XIAP, XRCC3, YPEL1, YPEL2, YPEL3, YWHAE, ZACN, ZBTB7A, ZC3H12B, ZC3H3, ZC3H7A, ZCCHC2, ZCCHC3, ZDHHC22, ZFAND5, ZFP36L2, ZFP92, ZFYVE21, ZHX2, ZIC2, ZIC3, ZIK1, ZKSCAN1, ZMYM1, ZNF134, ZNF148, ZNF236, ZNF280B, ZNF280D, ZNF287, ZNF292, ZNF304, ZNF316, ZNF423, ZNF483, ZNF488, ZNF497, ZNF512B, ZNF518B, ZNF536, ZNF592, ZNF609, ZNF678, ZNF701, ZNF710, ZNF75A, ZNF787, ZNF79, ZNF808, ZNRF3, ZSCAN21, ZSCAN22, ZSCAN5A

Column: oncotarget-07-25620-s009.xlsx-Sheet1-Supplementary_Data_S8-_Gene_lists_as_subtype-specific_methylation_target
Caption: hyper-methylated and under-expressed genes and 309 hypo-methylated and over-expressed genes were selected (Figure 4A; **Supplementary Data S8**)
Genes (664): A2M, ABCA2, ABCG2, ACADM, ACER2, ACHE, ACOT11, ACOX2, ACSF2, ACTG2, ADAP1, ADCY3, ADCY5, ADGRE2, ADHFE1, ADIRF, ADM, ADRB2, AFAP1, AGR2, AIF1L, AIM2, AKR1C2, AMT, ANGPTL1, ANGPTL4, ANPEP, ANXA13, APCDD1, APLP1, APOA1, APOC1, APOL1, APOL4, AQP4, AQP5, ARC, ARFGEF3, ARHGDIG, ARL4D, ASAP3, ASCL2, ASS1, ATP2A3, AURKB, AXL, B3GALT4, B3GNT7, B4GALNT2, BCL2L10, BEX1, BEX2, BEX3, BEX4, BEX5, BHLHA15, BICC1, BNIP3, BRCA1, BST2, BUB1B, C16orf89, C1QC, C1QL1, C1QTNF1, C1QTNF12, C1orf115, C2CD4B, C3, C3AR1, C4BPA, C5AR1, CA4, CA9, CAPN9, CAPS, CARTPT, CASQ2, CBX6, CCDC106, CCDC198, CCDC68, CCK, CCKAR, CCKBR, CCL20, CCL4, CCL7, CCL8, CCR1, CD14, CD19, CD2, CD300LF, CD53, CD74, CDCP1, CDH17, CDIP1, CDKN1C, CDX1, CEMIP, CENPM, CES1, CHAD, CHCHD10, CHDH, CHGA, CHGB, CHIT1, CHP2, CHRDL1, CIB2, CIMIP2C, CITED4, CKB, CLCN4, CLCN5, CLDN3, CLDN4, CLDN6, CLEC12A, CLEC3B, CLEC4E, CLEC7A, CLIC6, CLMB, CLRN3, CLU, CMTM6, CMTM7, CNTFR, COL10A1, COL4A5, COL5A3, COXFA4L3, CPA2, CPE, CPVL, CPZ, CRAT, CRIM1, CRYAB, CRYBA2, CSAG1, CSF3R, CST2, CST4, CT83, CTSF, CTSL, CWH43, CXCL1, CXCL13, CXCL14, CXCL2, CYP2B6, CYP3A7, DDX27, DEPP1, DERL3, DES, DHRS7, DHX15, DIRAS1, DKC1, DLGAP4, DNER, DPP4, DSC2, DSG2, DUOX1, DUOX2, DUOXA2, DUSP23, DUSP5, ECHDC2, ECHDC3, ECRG4, EDN3, EEF1A2, EFS, EHF, ELN, ELOVL6, EMID1, ENTPD3, ENTPD8, EPHB4, EPS8L3, ERI1, ERICH5, ERN2, ESPN, ESRRG, EVA1A, EYA2, F10, F5, FADS6, FAM110C, FAM174A, FAM174B, FAM177B, FAM3B, FAM50B, FAT1, FAXDC2, FBLN1, FBP2, FBXL6, FBXO2, FBXO27, FCGR3A, FCHO1, FER1L6, FERMT1, FHL1, FKBP1B, FKBP9, FLNC, FMO5, FNDC4, FOXF2, FOXK1, FPR3, FUT4, FUT9, FUZ, FXYD1, FZD6, GAMT, GATA5, GBP4, GDF15, GDPD2, GFRA1, GFRA3, GGT1, GHRL, GINS3, GINS4, GJB1, GJB4, GJB5, GLIPR1, GNG7, GNL3, GNLY, GOLT1A, GPER1, GPR27, GPR4, GPR84, GPT, GPX3, GRB10, GRB7, GRHL2, GSN, GSTCD, GSTM1, GSTM5, GYPC, GZMB, H2AJ, HAAO, HABP2, HAPLN4, HBA1, HBA2, HEPH, HKDC1, HLA-DMA, HLA-DPA1, HLF, HMGA2, HNF1A, HNF4A, HOMER2, HOXA4, HPN, HPRT1, HROB, HSPB7, HSPB8, HTRA1, HYAL1, IARS2, IBSP, ICA1, ID3, ID4, IDO1, IFI44, IFITM1, IFNG, IGFALS, IGFBP6, IL11, IL2RA, IL2RG, IL32, ILDR1, INHBA, INSM1, IQGAP3, IRF4, IRX3, IRX5, ITGA8, ITGAX, ITGB4, ITGBL1, ITIH5, ITK, JADE3, JAM2, KCNH2, KCNK1, KCNK3, KCNK6, KIT, KLF15, KLK10, KLK11, KLK13, KLK6, KNSTRN, KRT17, KRT20, KRT4, KRT80, LAIR1, LAMA3, LAMB1, LAMC2, LAMP3, LARP1, LARP6, LDLRAD2, LDOC1, LGALS9C, LGR5, LIF, LILRB4, LIMS1, LIMS2, LMNB2, LMOD1, LMTK2, LPAR1, LRATD1, LRRC15, LRRC3, LRRC61, LTC4S, LTF, LTK, LYNX1, LYZ, LZTS1, MACC1, MACROH2A2, MADCAM1, MAGEA12, MAL, MAL2, MAMDC2, MAP1LC3A, MAP7D2, MAPK8IP1, MAPRE3, MATN2, MATN3, ME1, MELK, MEST, MFAP2, MFAP4, MFSD2A, MFSD6L, MGLL, MINDY4, MISP, MLYCD, MME, MMP1, MMP12, MMRN1, MROH6, MRPL19, MS4A4A, MS4A7, MSLN, MSR1, MSRA, MT1G, MT1H, MT1M, MTSS1, MUC13, MUC17, MYEOV, MYH11, MYL9, MYO5C, MYOC, MYRIP, NCCRP1, NDRG2, NEGR1, NKX2-3, NKX6-2, NMB, NMU, NOP56, NOS2, NOX1, NOXO1, NPSR1, NPTX1, NPY, NRP1, NSG1, NSMF, OAS2, OLFM4, OLR1, ONECUT2, ORM1, OSMR, OTOP3, P2RY2, PALM, PCOLCE2, PCP4L1, PCSK1N, PCSK9, PDE9A, PDGFD, PDK4, PDLIM4, PDZRN3, PEBP4, PFKFB2, PID1, PILRA, PIWIL1, PKIB, PKP2, PLA1A, PLAC9, PLBD1, PLCD1, PLEK2, PLEKHG1, PLEKHS1, PLSCR1, PMM1, PNCK, PODXL2, POF1B, POLA1, POLR1B, POLR3G, PPP1R14A, PPP1R1A, PPP1R1B, PPP1R3C, PRAME, PRIM1, PRIMA1, PRKAR2B, PRKDC, PROCR, PRPF3, PRSS22, PSD, PTCH2, PTGS1, PTPRCAP, PTPRS, PVR, RAI1, RAI2, RAP1GAP, RARRES1, RASSF10, RBP4, RBPMS2, REEP1, REG4, RGMA, RGMB, RGN, RGS2, RHOD, RHOF, RHPN2, RNF208, RPRM, RSL1D1, RTEL1, RTKN, S100A10, SACK1B, SALL4, SCARA3, SCARA5, SCG2, SCGB3A1, SCGN, SCIN, SCML1, SCNN1A, SCNN1B, SCNN1G, SCRN1, SCTR, SCUBE2, SDS, SELENOP, SEMA6B, SERPINB5, SET, SFRP1, SFRP5, SFXN1, SGCA, SH3KBP1, SHCBP1, SIGLEC10, SIRPG, SLAMF8, SLC11A1, SLC12A8, SLC15A1, SLC16A9, SLC22A17, SLC25A34, SLC25A4, SLC39A14, SLC44A4, SLC46A1, SLC51B, SLC5A5, SLC60A1, SLC6A14, SLC6A20, SLC6A4, SLC6A6, SLC6A8, SLC7A4, SLC7A8, SLC9A3, SLCO2A1, SMAD6, SMC4, SMPD3, SNCG, SNPH, SNRPB, SNTA1, SOSTDC1, SOX21, SPINK2, SPON1, SPON2, SPP1, SPRR2B, SRPX, SSB, SST, STEAP1, STING1, STRA6, SULF2, SULT1A2, SUSD4, SUZ12, SYNM, SYNPO2, SYT13, SYT8, TAGLN, TC2N, TCEA3, TCEAL2, TCEAL3, TENT5B, TFCP2L1, TFEC, TFF3, TIGIT, TIMCC, TIPIN, TM4SF1, TM6SF2, TMC5, TMC7, TMEM100, TMEM151A, TMEM171, TMEM220, TMEM25, TMEM33, TMEM35A, TMEM61, TNFAIP2, TNFAIP6, TNFRSF12A, TNFRSF6B, TNFSF13B, TNFSF9, TNS4, TP53I11, TPD52L1, TPM2, TPPP3, TREM1, TREM2, TRIB3, TRIM15, TRIM31, TRPM2, TSC22D3, TSPAN8, TTC9, TUBAL3, TYROBP, UBD, UBXN10, UBXN2B, UCN3, UHMK1, UNC5CL, UPK1B, USP2, VARS1, VIL1, VIP, VIPR1, VLDLR, VSIG2, VSTM2A, VSTM2L, VWA2, WDFY1, WDR43, WDR72, WDR76, WFDC1, WFDC2, WNK2, WNT4, XPOT, YBX2, ZBTB16, ZNF239, ZNF469, ZNF511, ZNF623, ZSCAN18

Column: oncotarget-07-25620-s003.xlsx-HypoM_Repeat_Anno_All-Unnamed_7
Caption: a result, 574 over-expressed genes were chosen as candidates for hypomethylation at repeated elements (**Supplementary Data S2**)
Genes (535): A2ML1, ABCA1, ABCA13, ABCC3, ABCC5, ABHD11, ABHD14B, ABLIM2, ABR, ACER2, ACTL8, ACY3, ADAMTS17, ADAMTS20, ADAMTS9, ADAP1, ADCY1, ADGRB1, ADGRD1, ADGRE2, ADGRL3, ADH6, ADM2, ADRA2A, AGBL2, AGMO, AKAP13, AMHR2, ANKDD1A, ANKDD1B, ANKRD30BL, ANKRD33B, ANO9, AOPEP, APC2, APLN, APOL3, AQP11, ARC, ARHGAP27, ARHGEF10, ARL8B, ARMH4, ARRDC2, ASL, ASRGL1, ASS1, ATOH1, ATP5MJ, ATP8B1, AUTS2, BAIAP2L1, BAIAP2L2, BAIAP3, BCL7B, BCO2, BMERB1, BNIP1, BTBD19, BTBD3, BTNL3, C12orf76, C17orf67, C19orf33, C1orf116, C9orf85, CA12, CABP7, CACNA1A, CACNA1C, CACNA1H, CACNA1I, CACNA2D4, CADPS2, CALB2, CAPN13, CAPN14, CAPN5, CARD11, CASKIN1, CASZ1, CBLC, CBS, CCDC102B, CCDC198, CCNP, CD164L2, CD40, CD7, CDHR2, CDK14, CDX1, CEACAM1, CEBPG, CELF5, CELF6, CERS4, CFAP20DC, CFD, CFTR, CHD5, CHFR, CHN2, CHRFAM7A, CHRM3, CHRNB2, CHST15, CHST6, CIMAP2, CNDP1, CNTNAP2, COL14A1, COL27A1, COL5A1, COL5A3, COL6A1, COL6A2, COPZ1, COQ10B, CPED1, CRACDL, CREB5, CRIP2, CRTAC1, CSAG1, CSMD2, CSRNP3, CYP2S1, DAAM1, DAB1, DAB2IP, DACH1, DARS2, DCLK1, DDO, DENND1C, DHDH, DHX58, DIRAS1, DLL1, DNAH2, DNAJC12, DNAJC3, DPP4, DPP7, DPY19L1, DTNA, DTX1, DYRK1A, EDN2, EGFL7, ELAPOR2, ELMO1, ELMO3, ENGASE, ENOSF1, EPCAM, EPHA4, EPHB1, EPHB3, ERAP1, ERRFI1, ESPNL, ETFA, EVL, EXD3, EYA4, F7, FABP1, FABP6, FAM110C, FAM167A, FAM171A1, FAR2, FBLN2, FBRSL1, FBXL16, FCHO1, FERMT2, FGF13, FGFR3, FNBP1, FOSB, FOXA2, FRMD4B, FSTL4, FSTL5, FTCD, GABRA2, GABRB3, GABRD, GABRR1, GATA4, GATA6, GBA3, GCA, GCNT2, GJB7, GLYATL1, GMEB2, GMNN, GNA14, GNG4, GOT1, GPCPD1, GPHN, GPR35, GRAMD1B, GRAMD2A, GRB10, GRB14, GRIK2, GRTP1, GTSF1, HABP2, HBP1, HEYL, HIP1R, HPCAL1, HPS1, HSPG2, IBA57, ICA1, IGF2BP1, IHH, IL20RB, IL32, IMMP2L, IRAK2, IRX2, ISL1, JCAD, KALRN, KBTBD11, KCNAB2, KCNH6, KCNK2, KCNQ3, KGD4, KHDC1L, KHDRBS3, KIF16B, KIF19, KIF5A, KLHL13, LDLRAD2, LEKR1, LGMN, LHPP, LIFR, LILRA6, LINGO1, LIPH, LMTK1, LMTK3, LMX1B, LOC728392, LRATD1, LRRC43, LY75-CD302, LYPD5, LYSMD4, M1AP, MAGEA1, MAGEA3, MAGEA6, MAGEC1, MAL2, MAP1LC3A, MAP3K13, MAP7D2, MAPK4, MAPK8IP2, MAST4, MATK, MCF2L, MED26, MFAP2, MGAT3, MGMT, MICALL2, MIPOL1, MKRN2, MME, MMEL1, MMP17, MRPS35, MSLN, MSR1, MUC13, MUC15, MUC2, MYH13, MYH14, MYL9, MYOM3, NABP2, NCAM2, NCEH1, NDEL1, NECTIN1, NELL1, NELL2, NFATC1, NFATC2, NLRP9, NMUR2, NOP58, NOS3, NOTCH1, NR3C2, NRARP, NRXN3, NSA2, NTS, NUDT8, OCA2, OGDHL, OLFM1, ONECUT2, ONECUT3, OTUD7A, PACSIN1, PAK4, PALM, PAPLN, PARVB, PCLO, PDE4A, PDGFA, PDK2, PDLIM2, PDRG1, PEAK3, PEBP1, PEX11G, PIK3C2G, PILRA, PITPNA, PKHD1, PLA2G4C, PLBD1, PLCB1, PLCH1, PLCXD3, PLEKHA7, PLEKHG6, PLIN5, PLXDC2, PMFBP1, PNCK, POT1, POU6F2, PPFIA3, PPFIA4, PPFIBP2, PPHLN1, PPM1E, PPP1R15A, PPP4R2, PREX1, PRKG1, PROCR, PRP4K, PRSS3, PRXL2B, PSAPL1, PSEN1, PSTPIP1, PTGES3, PTPRO, RAB3D, RAB3IP, RAB40B, RABGAP1L, RALGDS, RAP2C, RARA, RASA3, RASAL1, RASGEF1A, RASSF6, RBPMS, REEP6, RHCE, RIMBP2, RIN2, RIPK4, RNF130, ROBO1, RPGRIP1, RPL23, RPL26, RPL38, RPS15, RPS15A, RPS29, RPS5, RPSA2, RRM2, RSAD2, RTN4RL1, RTP4, RUFY4, RUNX3, RYR2, SAGE1, SCN2A, SCN4A, SEC14L5, SEMA6D, SERPINB5, SFMBT2, SGSM1, SH3PXD2A, SHC2, SHD, SHISA2, SHLD1, SIPA1L2, SLC17A9, SLC18A1, SLC20A2, SLC22A1, SLC22A3, SLC22A31, SLC25A34, SLC28A3, SLC2A13, SLC35D2, SLC39A4, SLC43A2, SLC5A5, SLC68A1, SLC7A9, SLC9A2, SMAD6, SMOC2, SMPD3, SNRPD2, SORD, SOWAHC, SPACA4, SPAG4, SPATA17, SPATC1, SPIRE2, SPOCK1, SPOCK2, SPON1, SPRY2, SQSTM1, SRF, SSH3, SSU72, ST6GAL1, STAB1, STARD4, STK32C, STK38L, STRADB, STXBP5L, SULF2, SULT4A1, SUSD2, SYBU, SYN2, SYNE3, SYNGR1, SYT1, SYTL1, TCAP, TENM1, TERT, TFAP2A, TFF3, TFPI, THBS2, TJP3, TMEM132B, TMEM150B, TMEM163, TMEM171, TMEM270, TMEM45B, TMTC1, TNK2, TNN, TNNI3, TOX, TP53I11, TPTE, TRAF5, TRIL, TRIP4, TRPM4, TRPM5, TSPAN12, TSPAN15, TTC22, TTC38, TTN, TUBE1, TUSC1, UBALD1, UNC45B, UNC5A, UNC93B1, USH1C, VAV1, VAV3, VDR, VPS37D, VRK1, VWA5B2, VWCE, WDR72, WEE1, WFIKKN1, WNK2, YBX2, YKT6, ZBTB18, ZDHHC1, ZFP36, ZFPM2, ZMIZ2, ZNF114, ZNF14, ZNF280A, ZNF429, ZNF521, ZNF622, ZNF710, ZNF90

Column: oncotarget-07-25620-s005.xlsx-gcsc_enhancerR_heatmapInput2_tx-Supplementary_Data_S4_-_Gene_lists_as_methylation_targets_at_enhancer_regions
Caption: between gene expression and the DNA methylation of their enhancer regions (Figure 2C and **Supplementary Data S4**)
Genes (551): A4GALT, ABCA4, ABCC2, ABLIM2, ABTB3, ACHE, ACRBP, ACTBL2, ACTG2, ADAM22, ADAM23, ADAMTS15, ADAMTS20, ADAMTS9, ADGRB1, ADGRD1, ADGRL3, ADGRV1, ADRA2A, ADSS1, AGMO, AKAP12, AKR1B1, ALDH1L1, ALPK3, ANKRD30BL, ANKRD34A, ANO5, APCDD1, AQP1, ARC, ARHGAP28, ARHGAP4, ARHGEF26, ARL4D, ARMH4, ARRDC3, ARRDC4, ARTN, ATAD2B, ATOH1, ATP2A3, ATP8A2, ATP8B2, AXIN2, B4GALNT4, BAIAP2L2, BAIAP3, BCL11B, BCL2L14, BCL3, BCL6B, BHLHE40, BICC1, BMP7, BST2, BTBD19, C19orf81, C20orf204, C3orf80, C6orf141, CA12, CA8, CABP7, CACNA1C, CACNA1H, CACNA2D4, CADPS2, CAMK1G, CARD11, CBLC, CCDC102B, CCND2, CCNI2, CCNP, CD7, CD82, CDC42EP5, CDH11, CDH2, CDHR2, CDK14, CEBPA, CEBPD, CECR2, CELF2, CELF5, CERS4, CES2, CES4A, CFAP20DC, CFD, CFTR, CHFR, CHKA, CHRFAM7A, CHRM3, CHRNA7, CHST15, CHSY3, CIMAP3, CITED4, CLDN14, CLDN15, CLDN3, CLDN5, CLEC11A, CLIP4, CLMP, CNTLN, CNTNAP2, COL15A1, COL1A1, COL27A1, COL5A1, COL6A1, COL6A2, COX19, COX6B2, COXFA4, CPE, CPT1C, CREB3L1, CREB5, CRIP2, CSF1R, CSMD2, CSRNP3, CYBRD1, CYP26B1, CYP2C9, CYP2U1, CYP2W1, DAB1, DAB2IP, DACH1, DACT1, DACT2, DCAF4L2, DCHS1, DCLK1, DEGS2, DHRS2, DHX58, DIRAS1, DLL1, DLX6, DNAJC6, DOCK10, DPYSL3, DTNA, EDAR, EDN1, EDN2, EFHD1, EFNA2, EFNB1, EGFL7, EGR3, EHD2, ELF3, ELMO1, ELMO3, ELN, EMILIN3, ENPEP, ENTPD2, EPPK1, ESPNL, EVL, EXOC3L4, F7, FA2H, FABP6, FADS2, FAM20C, FBLN2, FCRLB, FEZF1, FGD5, FGF13, FGF2, FGFBP1, FGFR4, FJX1, FLNA, FLT1, FMOD, FNBP1, FOSL1, FOXA1, FOXD2, FOXP1, FREM1, FRG2B, FRMD3, FRMD4B, FSTL5, FTCD, FUOM, FXYD3, FZD2, FZD5, GABRB3, GABRD, GABRE, GAL3ST1, GAS1, GATA4, GCNT2, GDPD3, GFPT2, GIPC2, GJB5, GJB7, GLI3, GNG4, GOLGA8A, GP6, GPCPD1, GPR176, GPR37, GPRASP3, GPRC5C, GPX3, GRAMD1A, GRAMD2A, GREM1, GRHL3, GRIK2, GRK7, GSPT2, GYG2, H2AC25, H4C9, HBEGF, HDGFL3, HERC5, HES1, HEYL, HIF3A, HNF4A, HOXB8, HOXC11, HOXD8, HR, HS3ST3B1, HSPA12A, HTRA1, IFI27, IFITM10, IGF2BP1, IL32, INHBB, INSM1, IRF8, IRS1, IRS2, IRX3, ISL1, ITPKC, JAM2, JCAD, JHY, JPH2, KBTBD11, KCNH8, KCNJ8, KCNMA1, KCNN2, KCNN4, KCNQ3, KCNQ5, KCTD12, KHDRBS3, KIF12, KIF1A, KIF26A, KLF4, KLF6, LATS2, LENG9, LGALS4, LHFPL6, LIFR, LINGO1, LITAF, LMTK1, LMX1B, LOC728392, LOXL1, LRATD2, LRIF1, LTBP4, LURAP1L, LYPD5, MAGEA3, MAGEC2, MAP1B, MAPK8IP2, MAST4, MATK, MBOAT2, MCF2L, MDFIC, MDK, MEIS1, METRN, MGAT3, MIB2, MICALL2, MIPOL1, MKX, MLXIPL, MMEL1, MMP17, MUC4, MUC6, MYH10, MYL9, MYO15B, MYOM3, NBEA, NBPF3, NDRG2, NELL1, NFATC1, NFATC2, NHLRC4, NIPAL4, NOS3, NOXA1, NOXO1, NPTXR, NPY1R, NR0B2, NR1H4, NR2F2, NRARP, NTS, NUDT8, NUP210, OCA2, OGFRL1, OLFM1, ONECUT3, OPLAH, OR13H1, OTOF, PADI3, PALM, PAOX, PARP6, PARVB, PBX1, PCDH8, PCSK5, PDGFB, PEAK3, PER1, PHLDB1, PHOSPHO1, PIAS3, PIK3IP1, PKDCC, PLA2G10, PLA2G4C, PLA2G4F, PLCB1, PLCH1, PLCH2, PLEK2, PMFBP1, POPDC3, POU6F2, PRDM5, PRDM6, PREX1, PRICKLE1, PRKACB, PRKAR2B, PROC, PRODH, PRSS12, PSAPL1, PYGL, QKI, RAB40B, RALGDS, RASA3, RASGEF1A, RASGRF2, RASL11B, RCOR2, RDH16, REP15, RFX2, RGPD8, RGS11, RGS14, RGS9, RGS9BP, RHCE, RIMBP2, RIPK4, RIPOR2, RNF112, RNF128, RNF183, RNF217, ROBO1, RORA, RPS6KA6, RTN4RL1, RTP4, RUFY4, RUNDC3B, RXFP4, RYR2, SACK1E, SCARF2, SCML4, SEC14L5, SEMA5B, SEMA6A, SERP2, SERPINB6, SFMBT2, SFRP4, SGK2, SH3GL2, SH3RF3, SHC2, SHD, SHISA2, SHROOM2, SIX4, SLC14A1, SLC16A14, SLC17A9, SLC1A3, SLC22A1, SLC22A31, SLC27A5, SLC35D2, SLC38A4, SLC43A1, SLC43A2, SLC47A2, SLC5A1, SLC5A5, SLC6A7, SLCO5A1, SLITRK1, SMAD6, SMIM5, SMOC2, SMOX, SMPD3, SNORC, SOX2, SP6, SPATA31H1, SPDYC, SPEG, SPIRE2, SPOCD1, SPON1, SSTR1, SSUH2, ST6GAL1, STC2, STK32C, STON2, STOX2, SYN2, SYNGR1, SYNM, SYT1, TBC1D2, TBCEL, TBX2, TCAP, TCEA3, TCF4, TENM3, TERT, TFAP2C, TFEB, TFPI, THBS2, TIAM1, TIMP3, TLR3, TMEM132B, TMEM150B, TMEM163, TMEM178B, TMEM184A, TMEM270, TMEM52B, TMPRSS2, TMTC1, TNFAIP2, TNFRSF14, TNNI3, TOX, TOX2, TP53I11, TPPP, TPPP3, TPTE, TRIB1, TRIL, TRIM9, TRPM4, TRPM5, TSPAN18, TSPAN8, TTC22, TTC7B, TTYH1, TUBB6, TUSC1, UBASH3B, UNC45B, UNC93A, USH1C, VANGL2, VAV3, VGLL3, VPS35L, WDR72, WFS1, WNT11, WNT5A, XYLT1, YBX2, YOD1, ZBTB7C, ZDHHC11, ZFHX3, ZFPM2, ZHX2, ZNF280B, ZNF429, ZNF518B, ZNF655, ZNF71, ZNF841, ZNF878
